Paper: PMC9316745
Source: Rummagene, which extracts columns of genes from supplementary tables. Genes are given as human symbols even where the study used another organism, and not in the table's order.

Column: 40246_2022_Article_403.nxml--Gene
Caption: MR analysis from two aspects based on the findings of the pQTL analysis. First, 1**3**  Association between circulating protein levels and BMIWeighted medianADH1BDOCK9MICBPRDM1STOMTMPRSS11DTXNDC12
Genes (10): CGGBP1, FDFT1, HRC, HROB, PIDD1, PML, PSMG1, SLC35G2, SOCS5, TRAF3

Column: 40246_2022_Article_403.nxml--Proteins
Caption: MR analysis from two aspects based on the findings of the pQTL analysis. First, 1**3**  Association between circulating protein levels and BMIWeighted medianADH1BDOCK9MICBPRDM1STOMTMPRSS11DTXNDC12
Genes (7): ADH1B, DOCK9, MICB, PRDM1, STOM, TMPRSS11D, TXNDC12

Column: 40246_2022_403_MOESM1_ESM.xlsx-TableS1-Unnamed_3
Caption: by integrating the BMI GWAS and RMVar database. According to P < 5.0 × **1**  Additional file 1. Table S1. RNAm_SNPs identified for BMI. Table S2. Replications of associations between RNAm_SNPs and BMI in East Asian population. Table S3. Associations between RNAm-SNPs and gene expression levels in adipose tissues. Table S4. Associations between gene expressions in different tissues and BMI. Table S5 Associations between BMI-associated RNAm-SNPs and plasma protein levels
Genes (62): ADCY3, ADPGK, AGBL4, AKAP6, CCDC171, CEP120, CGGBP1, CTBP2, DMXL2, DNAJC1, ERI1, EVI5, FDFT1, FIBCD1, GDE1, GID8, GLS2, GPBP1L1, HAPLN4, HRC, HROB, IP6K2, IPO9, KCNH2, LINGO2, LONRF2, LUZP1, LYSMD2, MAP4, MGA, MLLT10, MPPED2, MSRA, MTMR9, NAV1, NCR3LG1, PIDD1, PML, PPL, PSMD2, PSMG1, RPAIN, RSU1, SLC17A4, SLC35G2, SLC39A13, SNF8, SOCS5, SPI1, SUFU, TAL1, TAOK2, TNRC6A, TRAF3, TRAP1, TSPAN4, XKR6, ZC3H4, ZNF646, ZNHIT3, ZSCAN31, ZSWIM7

Column: 40246_2022_403_MOESM1_ESM.xlsx-TableS2-Unnamed_3
Genes (10): ADCY3, AGBL4, AKAP6, CEP120, HROB, IPO9, NCR3LG1, SLC39A13, SUFU, ZNHIT3

Column: 40246_2022_403_MOESM1_ESM.xlsx-TableS3-Unnamed_4
Genes (26): ADCY3, CGGBP1, EVI5, GID8, GPBP1L1, HAPLN4, HROB, IP6K2, IPO9, MAP4, NAV1, PIDD1, PSMG1, RPAIN, SLC17A4, SLC39A13, SPI1, SUFU, TAOK2, TNRC6A, TRAP1, TSPAN4, ZNF646, ZNHIT3, ZSCAN31, ZSWIM7

Column: 40246_2022_403_MOESM1_ESM.xlsx-TableS3-Unnamed_7
Genes (40): ADCY3, ADORA2B, BTN3A2, C1QTNF4, C3orf38, CDC25A, CENPV, CILP2, DHX33, DIDO1, DIPK1A, EVI5, GGNBP2, GPBP1L1, H4C11, HAPLN4, IFT38, INO80E, IP6K2, KAT8, KLHL18, LMOD1, MYO19, NICN1, NLRC3, PIDD1, POLR2L, PSMG1, RFT1, RPAIN, SFMBT1, SHISA4, SLC5A11, SLC68A1, STX1B, TTC19, YPEL3, ZNF589, ZSCAN23, ZSWIM7

Column: 40246_2022_403_MOESM1_ESM.xlsx-TableS4-Additional_file_1_Table_S4_Associations_between_gene_expressions_in_different_tissues_and_BMI
Genes (12): ADCY3, CCDC171, ERI1, FDFT1, LONRF2, LYSMD2, PSMG1, SLC39A13, SNF8, TRAP1, ZNHIT3, ZSWIM7

Column: 40246_2022_403_MOESM1_ESM.xlsx-TableS5-Unnamed_5
Genes (17): CEP120, DMXL2, DNAJC1, ERI1, FDFT1, GLS2, GPBP1L1, IP6K2, LYSMD2, MAP4, NCR3LG1, RPAIN, SLC17A4, SUFU, TRAP1, XKR6, ZSCAN31

Column: 40246_2022_403_MOESM1_ESM.xlsx-TableS5-Unnamed_6
Genes (49): ADH1B, AKR1A1, APOF, C4A, C4B, CASP2, CCL19, CCL25, CD96, CGA, CISD2, CPZ, CRIPTO, CRISP2, CSMD1, CTSB, DEFB119, DOCK9, EPHA2, ERP44, FASLG, GLS2, GPLD1, GRIA4, HBEGF, IL19, LINGO1, LRIG3, MAPK3, MICB, MPO, NOG, NPPA, PDE4D, PDGFB, PGRMC2, PRDM1, PRSS3, RACGAP1, RETN, RSPO3, SCG3, SIGIRR, STOM, TMPRSS11D, TNS2, TSHB, TXNDC12, VAV3
